Paper: PMC13528450
Source: Rummagene, which extracts columns of genes from supplementary tables. Genes are given as human symbols even where the study used another organism, and not in the table's order.

Column: ALZ-22-e71714-s002.xlsx-Supplementary_Table_7-Unnamed_1
Genes (9): ST8SIA1 LRRN1 SPC25 TBCA BCDIN3D FOXO1 NEFL PHGDH S100A13

Column: ALZ-22-e71714-s002.xlsx-Supplementary_Table_9-Unnamed_1
Genes (50): MYL6B CRYZL1 CHFR RND1 RDH16 UCHL5 HAX1 WNT10B SELENOS DIPK1C ATE1 CHCHD7 RNF215 LRRN1 TBCA AUH S100A13 VPS29 ZNF483 OTULIN TSSK1B TP53I11 SPC25 MOB4 CYB561D1 KCTD2 FOXO1 ZRANB1 MVK PHGDH SNRPF CABP7 LMO4 NUDT7 ATG7 PTPMT1 STAR RNF122 BTG1 KRT19 MTMR7 IRF6 CCL25 AGR2 CTF1 HYKK EFS ARL2 CCDC24 MAPK8

Column: ALZ-22-e71714-s002.xlsx-Supplementary_Table_12-Unnamed_2
Genes (136): GSS ACTR5 CEP76 IGFBP5 PGAP4 CFD CRYL1 NPAS3 POT1 RCL1 C1QTNF5 CD81 GFRA1 TAPBPL NOC4L PDIA5 TRIM14 TRIM22 MGP UXS1 MED29 SFT2D2 CCDC167 PHOSPHO1 VRK1 TCIRG1 DHRS3 OAS1 JOSD1 URB2 CCDC32 SECISBP2 SMC2 RPUSD2 ROMO1 INPP5B PDLIM4 CTHRC1 APOM SCN7A TSPAN9 ZNF430 EML5 CIBAR1 CTDNEP1 ZBTB4 FHL3 UBB TMEM130 RPP14 TSPAN4 TAF6L JAG2 TM2D1 PNOC UBAP1 PDIA2 HAPLN3 STXBP4 METAP1D GEMIN2 C4BPB ELN EBP LTF ZNF185 ZNHIT2 NOAZFP MED17 FHL5 EFEMP2 RBPMS FERMT1 KCNJ12 CDK2AP1 SALL2 FBXO33 OSBPL9 GORAB CA5B H2BC12 CRTC2 SDS KCNH7 BCAM PAAF1 NACAD TAF6 ALG10 PRPF18 SLC30A6 SLC11A2 FOSB FNIP2 YIPF1 CDKN1C LARP1B PDE5A ARF3 CFHR2 NFKBIB STAT5A SPNS1 ERCC6L2 YDJC TMEM128 MGAT5 CSTPP1 EPN3 ADCY7 SLC7A6OS TLNRD1 FADS6 LBHD2 SMOX C2orf76 APTX MYH14 SOWAHA SHROOM1 SHB GSDMD BLNK SQLE TESK2 TESK1 RPUSD4 FHOD1 PPL LRRN1 GRB14 STOX2 ROCK1 NHS ZNF385A IFIT3

Column: ALZ-22-e71714-s002.xlsx-Supplementary_Table_15-Supplementary_Table_15_Identified_APOE_ε4_proteins_from_cortical_organoids_at_four_weeks_and_eight_weeks
Genes (629): NIPSNAP3A TNPO2 SC5D RPS28 RRP8 MSH4 ATP6V1B2 FAM50A PPP4R3B KEAP1 APOL2 CNPY3 HACL2 CAMK2B AP1S1 KRAS CEP43 LRRTM4 PDE12 RIPK2 PRXL2A NCOA7 PCYOX1L MED19 RPS12 EFNA5 DNAJC17 NUP37 SRSF8 SLC25A42 CNBP ZFAND6 RELL1 TMEM258 DERA NFYC CSNK2A2 VPS25 PIAS3 PPP3CC ARFGEF3 DHX32 TMEM267 CAMK2D ENDOG KHSRP CLDND1 ATF7IP RPS10 NR2F2 GTF2A2 RAB1B ZWILCH MTSS2 VGLL4 EFNA3 GPAT4 GIGYF1 CAMK2G FKBP1B CLN8 ARL10 ALDH16A1 FRZB ABL1 SAT2 SLC25A23 SLC25A38 ALS2 DERPC TFRC MYCBP PRKAB2 RPS19 NAA20 LYRM4 TSPYL2 ACOX1 IGSF8 MSRB2 POLR2L SDF2 SNRPD1 CASKIN1 NFKBIE DALRD3 TYW1 JUN SUMO2 SELENOT SLC35C1 INO80C EMC10 ANKRD16 HDHD5 AKTIP NOLC1 MT-CYB DCAF15 FXR2 VPS35L ROR1 CD58 WWTR1 NACA ZBTB9 GGT7 YOD1 SSBP3 OTX1 TMED3 BANF1 TTC9C TSPAN2 ARL6 SSB CRYAB CD59 PTMA GLRX5 NEK3 RPL6 ABHD17B ISYNA1 AMPD2 COMTD1 RPL36AL DLGAP5 ABCA2 EIF2B3 LIN7A TMEM120B SALL4 MARK2 NAA10 ASF1A GOLGA2 WDR37 CERS4 GTF2F1 NUDT18 KBTBD2 TANC2 GIPC1 APOOL ACTR1B PDIA6 FASTKD5 TMED5 DCTN5 RAB5B NRN1 ZDHHC7 ZCCHC8 ATP6V0A1 SRP19 LSM7 DOCK6 PYGB PNPLA8 YRDC SDHB CRIP1 DUS2 MAD2L1 LDB2 LGMN STXBP3 RILPL1 CTSZ ATE1 DPY30 CAMSAP2 POMGNT2 ADCK1 MACO1 GPT2 SINHCAF NDUFAF3 WDR45B LSM3 NPRL2 TBC1D10B TCF7L1 PIK3CD COMMD5 RBPMS2 MAST3 GART RAP1B TMEM120A STON1 JMJD4 MTSS1 COG8 RAP2B RPL7 CDIPT BRI3BP TMEM41A CSNK1E EHD1 NAT14 SLC35H1 GAN ILF2 ANKRD27 ZCCHC17 TANK PRSS1 ACVR1 RAD1 ZFAND1 ABRAXAS1 PDPK1 ULK1 CC2D1A KDM3B MNT DUSP3 SDHD RRAGA PANK4 TMEM9 GLA PFDN6 MTFP1 SENP5 SEC16A SESN2 USP13 VPS26C CAB39L PSME3 CSNK1G3 MPV17 COPS3 XRCC1 TECPR1 DEPDC1B UGCG TRIM59 TCF3 SEC24C RAP2A CLCN4 MTR MT-ATP8 RRM2B CHD1L CDK1 SLC25A25 NOC3L RBM3 FAF2 CISD1 H1-6 SLX9 SMARCC1 MGMT PAQR4 PRPF39 CRAT MAN2A2 MECP2 LRRC75A TUBB4A FAM168B TMEM222 MAD2L2 RPL10A MTERF3 TMEM205 DNAJA3 RWDD3 PRNP BAG4 RAC3 ATP13A2 NFYA PREB CSTF2 SLC25A4 UCK1 WDR77 YDJC KIAA0232 WDFY1 CSNK1G2 WDR20 RALA COXFA4 GTF2A1 ZZEF1 EPHA2 PARN CRYL1 RUSF1 TUSC3 NSMCE3 VPS28 CSTF2T CEP85L PKLR POLR2K RPL36A PEX11A FAM162A RPL18 MAST2 ANP32A RPS11 CDC123 PLCD3 SLC25A44 CRIPT RPA1 RPL30 CLK4 CYRIB HEXIM1 SRSF6 NASP SDHAF2 FKBP15 ANGEL1 DHRS7 OPA3 PLEKHH3 TBC1D24 SLC25A51 AUP1 SCPEP1 NAXD GFER SOD2 PDP1 MBTPS2 CSNK1A1 UVRAG GPCPD1 DGCR6L SVIP ARFIP2 PRRC2B VASN PIK3R1 ENO2 ZBTB43 ANP32E GPD1L SPAG7 RAB30 TBL1XR1 HSPA12A GDAP2 ID1 NKIRAS1 ARL6IP5 CKS1B CDK2AP1 CLPP TMUB1 UBE2H RARS2 TOR1AIP2 EIF4H AP5B1 FBXW9 PPP2R1B WFIKKN1 DKK3 HIKESHI MCL1 STX4 AP5S1 MTERF1 CORO7 AVEN PSMG1 SCFD2 CCNA2 BRMS1 CCM2 GSTM3 EGLN1 ROMO1 UBE2E2 REXO4 MTDH SUCO GABPA RCHY1 CHRDL1 BRF2 PPP2R2D CCDC47 CDC23 DDHD1 DDB2 C17orf58 STARD3NL AP3S1 NOL3 MON1B API5 PRKCG WASHC2A SLC25A22 RBM19 SH2D5 SFXN3 TOMM22 PPP6R1 ZNF217 LSM8 SS18 GSTM4 RAB6A RMI2 TMEM263 MRPL51 TSPAN7 UBE2G2 EIF2B2 VPS13C DDX19B RTF2 TRAPPC2L MEAF6 FECH ADSS2 CHCHD5 KRIT1 H1-0 COG5 RCAN1 SLC11A2 KIFAP3 EFCAB14 SMAP2 NBN RCC2 SF1 SPOCK2 S100A13 CNIH4 KGD4 CYP2U1 MAGOHB ADCY9 ATP5MJ FKBP4 CCDC91 ATP2B4 EPHB3 MUSTN1 XRCC4 NXT1 CRADD SLC25A29 AAK1 BLOC1S4 KCTD15 UBL5 NOP53 RPS26 TRAPPC1 CLCC1 BCL7C NAF1 KIF3A HSF1 INCENP EMC8 NRDC SLC25A19 POMP SET RGPD5 ODC1 RAB29 FOXK1 G3BP1 BLOC1S6 RPL8 B3GAT3 RPL15 RRAS2 ZBTB10 SEC63 CLK1 PAIP2 NLGN1 FARS2 CSNK1D NFAT5 ABCF1 RAD50 CD320 PLAGL2 CUTA YWHAB SIX5 SELENOO TMED2 PPP1CA TMED8 NDUFS8 GLCE GPATCH4 MORF4L1 RMC1 PLCD4 SYNGR1 SMCR8 MAP3K2 FIBIN SCRN1 R3HDM2 DDIT4 JMJD7 EPHA3 HK1 COQ8A TBC1D31 RPIA HSPE1 MAGED2 ZNF593 RNF41 SURF4 UBE2D4 SKI AGPAT3 FARP2 TIMM10 MTHFR PFAS TUBB8 RDH14 GORASP2 EMC2 CDC42SE2 FAM110B GDE1 USP11 PPP1R3E LMBRD2 TTC33 RBIS FOCAD UBN2 RNFT2 RAB24 ARSG ACSS1 RSPO3 BACC1 LMO4 DUT HEATR5B GBF1 CDK13 ZER1 FHIP1B MRE11 RPL11 PCIF1 LETM1 IDH3B ELOA PIGO CNEP1R1 RPS25 FBXO28 C11orf98 RPL31 CYP1A1 STN1 RPL38 IGSF21 PKP4 HSD11B1L CDH13 NCOR2 TTR BCAR1 TMEM127 ACBD5 TSN FBXO44 OSBPL2 HMOX2 TMEM109 TUBAL3 PAX7 TLK1 SEC11A ABRAXAS2 FBXL15 SLC44A2 SLC30A6 SELENOS CLDN12 TAF15 IMPACT YIPF6 BPGM STUB1 SEC22A MAST1 TSLIG1 ANAPC13 NOCT PRKAG2 VAPA EIF1B FAM219B CDK5 TMEM184C CEP89 SYS1 TMEM63B COX7A2 GABARAP RHBDD1 MPC2 RAB35

Column: ALZ-22-e71714-s002.xlsx-Supplementary_Table_17-Unnamed_1
Genes (168): NTF4 ROBO3 TNFSF14 SPTAN1 TIAM2 NMU ACVR2A MSRB3 TGFB1 STAT1 YWHAH NEGR1 DDX1 CTAG1A IL1RAPL2 IQCF1 TADA1 OTUD5 PDRG1 NIPAL4 SSB OLFM4 GSTT2 COL4A3 TIMM21 TNFRSF6B KLK9 FOXO3 RSPO1 PSG8 PCDH9 INHBA TXNIP KLC3 SPINT2 TIRAP MSTN CDY1 ADCYAP1 CILP2 IL6R HTRA2 CSNK2B DPP10 CDH11 NDRG4 OBI1 HBE1 RBFOX1 MEOX2 NRCAM FLT3 SSRP1 PRPF6 TRAF4 RAB3A STYX PHF11 FLRT3 FATE1 LCN10 POLR3F AP1AR CHST1 CD93 DRAP1 PLK1 LIN7C AMH RUFY1 MMP7 HES3 NFASC OBP2A CD8B PNMA2 ADPGK EVPL STK17B PPIC LGR5 DYNLL1 NEDD9 SLC30A3 IL13 GHR ARAF NETO1 AGO1 CADM2 UBTD2 ATXN10 VPS25 XRCC1 SEMA3A EDDM3B CASP2 ZWINT MXRA7 RNF148 PRDX4 ICOSLG NCALD HMOX1 UBD TLR5 MVK OMG CCL7 CA9 MDK MTMR6 SCARB2 P4HA1 A1BG GPT IL11RA F2 PSD ASCC2 PLA2G12A CCL25 CMBL NEU1 PRMT1 IFNL2 CPNE7 NR1D1 ACY1 FGF3 PLG TXLNA GMPPA JAG1 CD2 DNAJC4 TNFRSF19 IL7R ENOX1 CSRP2 KLK4 POMC DRC10 CCNA2 GOSR2 DCUN1D3 GDF10 GSK3B PAX8 GP6 PRSS8 GZMM BMX FAM3A ICA1 NTM MPC1 INSL5 NFATC1 NNAT KLK8 DMBT1 INHA UBE2S WNT16 ETV5 CARD9 POGLUT2
